Paper: PMC9218670
Gene lists read by software from the paper's tables and supplementary files (Rummagene). Names were converted to human gene symbols, whatever the organism studied; row order is not kept.

Column: Table1.DOCX-0-Genes
Caption: Click here for additional data file
Genes (67): CASP8, MYCN, FADD, TLR3, CFLAR, USP22, BRAF, STAT3, HAT1, PLK1, FLT3, OTULIN, STUB1, RIGI, BACH2, IPMK, TRIM11, MAPK8, MPG, RIPK3, PANX1, ATRX, RNF31, TNFRSF1B, APP, SIRT3, RIPK1, CD40, KLF9, HDAC9, GATA3, ID1, TERT, SPATA2, TNFSF10, HSP90AA1, ALK, MAP3K7, FAS, EGFR, TSC1, AXL, ITPK1, TNFRSF1A, DNMT1, FASLG, HSPA4, MLKL, IDH2, SIRT1, TNFRSF21, TRAF2, BCL2L11, CYLD, BCL2, LEF1, TARDBP, SQSTM1, IDH1, SIRT2, TNF, CDKN2A, MYC, ZBP1, SLC39A7, BNIP3, DIABLO

Column: Table2.DOCX-0-gene
Caption: Click here for additional data file
Genes (49): TRAF2, BRAF, KLF9, HAT1, TNFRSF1B, ATRX, SLC39A7, FADD, TNF, USP22, DIABLO, TRIM11, RIGI, OTULIN, BNIP3, ITPK1, HDAC9, GATA3, TERT, HSP90AA1, TSC1, RNF31, CASP8, TLR3, IPMK, TNFRSF21, MAP3K7, IDH2, TNFSF10, LEF1, APP, BCL2L11, CDKN2A, RIPK3, PLK1, MPG, PANX1, AXL, SPATA2, DNMT1, BCL2, CD40, ZBP1, TARDBP, TNFRSF1A, MLKL, EGFR, SIRT2, MAPK8
